Source: Rummagene, which extracts columns of genes from supplementary tables. Genes are given as human symbols even where the study used another organism, and not in the table's order.

Genes (10): PLAC8, C2, C12orf57, C9, C5, C3, SUPT20H, C7, C4A, C6
Column: NarraJ-5-e1463.nxml-Table_1-

Paper: PMC12425515
